Paper: PMC12249519
Source: Rummagene, which extracts columns of genes from supplementary tables. Genes are given as human symbols even where the study used another organism, and not in the table's order.

Column: ijms-26-06152.nxml-Table_4-Gene_Name; ijms-26-06152.nxml-Table_4-Gene_id
Genes (15): KRT16, KRT17, KRT3, KRT6A, KRT6B, KRT6C, KRTAP10-10, KRTAP10-5, KRTAP4-4, KRTAP5-10, KRTAP5-4, PI3, SPINK6, SPRR2F, SPRR3

Column: ijms-26-06152.nxml-Table_2-Gene
Genes (12): CAMP, CDH1, CGNL1, CLDN1, CTNNA1, CTNNB1, CYP24A1, CYP27B1, FLG2, OCLN, TJP1, VDR

Column: ijms-26-06152.nxml-Table_2-Ensemble_Gene_id
Genes (10): CAMP, CGNL1, CLDN1, CTNNA1, CTNNB1, CYP27B1, FLG2, OCLN, TJP1, VDR
